Gene lists read by software from the paper's tables and supplementary files (Rummagene). Names were converted to human gene symbols, whatever the organism studied; row order is not kept.

Genes (8): S100A4, LDHA, HPRT1, PKM, TLR2, IL6, ARG1, TLR4
Column: Table_1.docx-0-Supplemental_Table_1_mouse_bovine_and_human_primers_and_mouse_TaqMan_probes
Caption: Quantitative Real-Time PCR was performed using either TaqMan probes or SybrGreen primers ( **Supplemental Table 1**)  Click here for additional data file

Genes (9): MYD88, TLR7, TLR4, TREM1, CCR2, RICTOR, RPTOR, TLR2, CD40
Column: Table_4.docx-0-Supplemental_Table_4_z-scores_and_p-values_for_the_upstream_regulators_predicted_by_IPA_in_CO-CM_and_PH-CM_treated_BMDMs_compared_to_untreated_BMDMs
Caption: right panel. The detailed z-scores and p-values of the upstream regulators are listed in **Supplemental Table 4**  Click here for additional data file

Genes (9): MYC, YAP1, NFKB1, BRD4, STAT4, STAT3, TP53, RELA, STAT1
Column: Table_4.docx-0-Supplemental_Table_4_z-scores_and_p-values_for_the_upstream_regulators_predicted_by_IPA_in_CO-CM_and_PH-CM_treated_BMDMs_compared_to_untreated_BMDMs_3
Caption: right panel. The detailed z-scores and p-values of the upstream regulators are listed in **Supplemental Table 4**  Click here for additional data file

Genes (7): IL6, CCR2, TLR4, STAT3, MYD88, C5AR1, TLR2
Column: Table_5.docx-0-Supplemental_Table_5_Comparison_of_gene_expression_levels_among_mouse_BMDMs_bovine_BMDMs_and_human_MDM_cells_treated_with_bovine_or_human_fibroblast_CM
Caption: treatments were compared across all three species. The results ( Supplemental Figure 6 , **Supplemental Table 5**)  Click here for additional data file

Paper: PMC8044406
